Paper: PMC5465355
Source: Rummagene, which extracts columns of genes from supplementary tables. Genes are given as human symbols even where the study used another organism, and not in the table's order.

Column: ncomms15533-s4.xlsx-mutation_list-Unnamed_6
Caption: Supplementary Data 4List of all the somatic mutations identified in our WES. There were 734 mutations cross PTC, benign nodules and normal samples
Genes (517): ABCA1 ABCA8 ABCC2 ABCC5 ACP3 ACSL3 ACSL6 ACTB ADAMTS1 ADAMTS18 ADAMTSL1 ADAR ADGRB2 ADRA2C AFAP1 AFF3 AGAP5 AGPAT3 ALDH1A1 ALG13 ALPK1 ALX3 ANK1 ANKLE1 ANKRD18B ANKRD30B ANKRD44 ANO5 ANP32B AP1M1 APOD APOF APPL1 ARFGEF1 ARHGAP4 ARHGEF33 ARHGEF40 ATAD2B ATN1 ATP1B1 ATP2B4 ATP6V1C2 ATP7B ATXN1 AVPR2 BAD BANK1 BLTP2 BMP2K BMPR2 BRAF BTBD18 C1orf35 C1orf56 CACNA1A CADM1 CADM3 CALHM1 CARD8 CARS2 CCDC13 CCDC171 CCDC174 CCDC57 CCK CCKBR CCP110 CD44 CDC50A CDH11 CDH12 CDH18 CDH23 CFAP46 CHEK2 CHGA CHRNG CITED4 CLDN7 CLUH CNN2 CNOT4 CNPY3 CNTROB COL4A5 COLQ COX8A CRABP1 CRB2 CRELD2 CRYBG2 CSMD1 CSRP1 CTBP2 CTNNA2 CYB561D2 CYBB CYP11A1 CYP2A13 DBF4 DBH DCAF5 DCAF8L1 DCHS1 DDB1 DDR2 DDX11 DDX39A DDX5 DEFB126 DHCR7 DHX37 DICER1 DIDO1 DIP2A DISP2 DLK1 DMKN DSEL DTX3L DUSP21 DYSF DYTN E2F8 EFHC1 EFR3A EGFLAM EGR2 EHBP1 EHMT1 EIF1AX EIF2AK3 EIF4G2 EIF4G3 EN2 ENAH ENGASE EP300 EP400 ERICH6 ERMN ERP27 ESPL1 EZH1 FAAH FAM124A FAM133A FAM171B FAM193A FANCD2 FANK1 FAT3 FBF1 FBLN5 FBXL14 FBXW11 FCHO2 FDXR FGF20 FGF6 FHAD1 FHDC1 FHIP2B FIGN FLNB FLT1 FLT4 FMR1NB FNBP1L FOXD2 FRMPD3 FUBP1 FUS GALNT15 GALNT17 GALNT7 GARIN1A GAS2L3 GGN GIGYF1 GLCCI1 GLI1 GNA12 GNAI2 GNE GPM6A GPR171 GPR35 GPR4 GPRIN2 GPSM1 GTF2H3 GTPBP2 GXYLT1 H2AC15 HAL HAPLN4 HAX1 HCRTR2 HEBP1 HECW1 HEG1 HELQ HERC2 HIBADH HIP1R HK2 HMCN1 HOXD9 HRNR HSD17B11 HSPA8 HTR1D HTRA1 HTT ICA1 IFITM3 IL15 IL1R2 IL36G IMPA2 ING3 INPP5F INSM2 INSR INSRR INTS3 IQSEC2 IQUB ITGA1 ITGAM ITIH6 JMJD1C KATNBL1 KCNB1 KDM2A KDM3A KHDRBS3 KIAA1191 KIF13B KLF3 KLHL13 KLHL4 KMT2D KNDC1 KRAS KRT18 KRT2 KRT20 KRT3 LDAH LDB3 LENG8 LILRA1 LILRA4 LILRB1 LIMS1 LIPI LRRC56 LSAMP LTBP1 MACF1 MADCAM1 MADD MAGEA12 MAGEE1 MAP3K5 MCC MCF2L2 MCOLN1 MEF2A MESP2 MKRN1 MKRN2 MMP1 MMP14 MN1 MNX1 MORC1 MS4A6A MTCL3 MTMR7 MTR MUC16 MUC2 MUC4 MUC6 MXD1 MYBPC1 MYO7A NAF1 NAPSA NAXE NBPF8 NCOR2 NCR2 NEB NEFH NEGR1 NEK11 NEK2 NFAT5 NFATC3 NKTR NLRC5 NNT NPC1 NPIPA5 NRAS NRP1 NWD2 OAZ1 OCA2 OR1M1 OR2F1 OR4X1 OR51T1 OR5I1 OR5L2 OR7E24 P2RY10 PABPC1 PAF1 PAK1 PASD1 PCARE PCDH7 PCDHA12 PCDHGB7 PDE4D PDE9A PGM5 PHOSPHO2 PITRM1 PLXNB2 PNKP POLDIP2 POM121L12 POU4F2 PPP1R15B PRAG1 PRAMEF2 PRB2 PRKG1 PRSS3 PSMA8 PSMD10 PTCD2 PTCHD3 PTEN PTK7 PTPRF PURA PUS7 PYGL PZP RAB15 RAB20 RAB3IP RACGAP1 RAD21 RAI1 RAN RB1CC1 RBM14 REC114 RHBDL1 RHBG RIN2 RNFT2 RNPC3 RORC RPL19 RPL36 RPL36AL RPL37A RPN1 RPS3 RPS9 RTN3 RYR2 SALL2 SAMD4A SCAF11 SCN11A SEC23B SFN SGSM1 SHANK3 SHC2 SHISA5 SIKE1 SKA3 SLC25A5 SLC2A11 SLC35B3 SLC35B4 SLC4A7 SLC5A3 SLC6A3 SLC7A11 SLC9A3 SLC9A5 SMG1 SMG6 SMOX SMURF2 SNAI1 SOBP SORCS3 SOX5 SPARC SPATA31F1 SPEN SPOP SPRR3 SRPK3 STK25 STK32B STKLD1 STT3B STX4 SUPT20HL2 SUPT4H1 SUPT5H SUPV3L1 SWAP70 SYCP2 SYNE1 TAAR2 TAF4 TAOK3 TBP TCERG1 TDRD1 TENM1 TERT TG THEMIS TIGD6 TINAG TIPARP TK2 TLL1 TM9SF1 TMEM154 TMEM185A TMEM214 TMEM270 TMEM94 TNFAIP8 TNFRSF21 TNN TOE1 TOM1 TP53I3 TPRX1 TRAF3IP2 TRAPPC8 TRDN TRIM71 TRIP12 TRMT5 TRPC5 TRPM1 TRPM8 TSPAN15 TTC34 TTN TUBGCP3 TUT1 TXNDC5 TYROBP UBE2L6 UNC5A URI1 USH2A USP13 USP36 USP9X UXS1 VCAN VCF1 VEGFB VEPH1 VEZF1 VIL1 VIPR1 VPS36 VSIG10 WASF3 WDR4 WEE1 WNK4 XDH XIRP2 XRRA1 ZAN ZBBX ZBTB48 ZDHHC1 ZDHHC11 ZFHX3 ZMYM3 ZNF148 ZNF224 ZNF233 ZNF280D ZNF407 ZNF41 ZNF441 ZNF445 ZNF518B ZNF585A ZNF629 ZNF791 ZSWIM4

Column: ncomms15533-s8.xlsx-Benign_effective_genes-Supplementary_Data_8_List_of_Benign_effective_genes
Caption: Supplementary Data 8List of Benign effective genes. Genes differently expressed (fold change >1.5, FDR
Genes (680): AAGAB ABCA10 ABCA6 ABCA8 ABCA9 ACBD5 ACER2 ADGRD1 AKR1A1 ALG5 AMBP ANAPC11 ANAPC13 ANAPC15 ANKEF1 ANKHD1 AP1S1 AP3S1 APLN APMAP APOA1 APOA5 APOC3 APOH APOO AQP4 ARHGDIB ARL1 ARL3 ARL6IP1 ARLN ARPC3 ARV1 ASGR1 ATAD2 ATP5F1C ATP5F1E ATP5IF1 ATP5ME ATP5MG ATP5MJ ATP5MK ATP5PB ATP5PD ATP5PF ATP5PO ATP6AP2 ATP6V1D ATP6V1E1 ATP6V1F ATP6V1G1 ATRAID ATRNL1 AVIL BCAP29 BCAS2 BFSP1 BLOC1S2 BMP8A BMP8B BOLA3 BRK1 BTF3 BZW1 C12orf57 C14orf119 C16orf89 C19orf53 C1GALT1C1 C5orf15 C9orf78 CA12 CACNA1I CACNA2D2 CACNB4 CANX CATSPER2 CCT3 CCT8 CD14 CD164 CDC20 CDRT4 CETN2 CFAP68 CFI CGNL1 CHCHD1 CHCHD5 CHMP1B CHP1 CIAO2A CIB1 CISD2 CKS2 CLDN1 CLDN16 CLIC2 CLIC3 CMTM6 CNIH1 CNTNAP3 COA3 COA4 COA6 COLEC10 COLGALT2 COMMD6 COPS4 COPS9 COX14 COX16 COX17 COX4I1 COX5B COX6A1 COX6B1 COX6C COX7A2 COX7B COX7C COX8A COXFA4L3 CRELD2 CRYL1 CSRP2 CSTB CTTNBP2 CYP1A2 CYP24A1 CYP27B1 CYSTM1 DAD1 DAPL1 DBI DCPH1 DCTN6 DDAH1 DEUP1 DNAJB9 DNAJC15 DNAJC3 DPH3 DPM3 DPY30 DYNLL1 DYNLRB1 DYNLT1 DYNLT4 DYRK4 ECH1 ECT2L EDF1 EFNA4 EID1 EID2 EID2B EIF3L EIF4A1 EIF6 ELOB ELOVL1 ELOVL6 EMC3 EMC7 ENPP3 ENTREP2 EPCAM EPHA6 ERH ERICH5 ERP27 ERP29 ERVW-1 ETV1 ETV5 F2R F2RL1 FAM120AOS FAM169A FAM177A1 FAM32A FAU FBXL5 FCN1 FGA FGB FGF10 FGF7 FGG FHDC1 FIS1 FKBP2 FLRT2 FMO2 FNDC1 FNDC10 GABARAP GADD45B GADD45GIP1 GALNT1 GATM GCNT1 GDE1 GDI2 GJB1 GLB1 GLTP GNG5 GOLGA8Q GPX1 GPX7 GPX8 GRAMD1B GRK5 GTF3C6 H1-0 H1-2 H1-3 H1-4 H1-5 H2AC12 H2AC13 H2AC14 H2AC15 H2AC16 H2AC21 H2AC6 H2AC8 H2BC12 H2BC14 H2BC15 H2BC17 H2BC18 H2BC21 H2BC5 H2BC9 H3-3A H3C2 H3C3 H3C4 H3C7 H3C8 H4C4 H4C6 H4C8 HACD3 HES1 HES6 HHIP HIC1 HIGD1A HIGD2A HLA-DMB HMGB3 HMGCLL1 HOPX HPS5 HSD17B6 HSDL2 HSP90B1 HSPA1B HSPA5 HTATIP2 HYOU1 IDH1 IER3IP1 IFI6 IFNE IFT22 IGFBP2 IGSF1 IKBIP IL15 IL5 INSYN2A INSYN2B ISCU ISG15 ITGAV JTB KANK3 KCNA1 KCNAB1 KCNJ16 KCNK16 KCNK3 KCNMB2 KCTD16 KCTD9 KIF5A KLF4 KLKB1 LDHA LIPJ LLPH LMNB1 LNP1 LPCAT2 LPL LRRC19 LRRC7 LRRN3 LRRTM2 LSM1 LSM10 LSM3 LSM4 LSM7 MAB21L2 MAGT1 MALSU1 MANF MARCKSL1 MDH1 MEA1 MED11 MED8 METTL9 MFAP1 MIEN1 MLANA MMP16 MOCS2 MORF4L2 MORN2 MPC2 MPZL2 MRFAP1 MRFAP1L1 MRPL17 MRPL21 MRPL3 MRPL33 MRPL36 MRPL45 MRPL47 MRPL51 MRPL57 MRPS11 MRPS15 MRPS33 MT1E MT1F MT1G MT1H MT1M MT1X MXRA7 MYCL MYL12B NAA38 NAALAD2 NACA NCOA4 NDST3 NDUFA1 NDUFA12 NDUFA2 NDUFA3 NDUFA5 NDUFA6 NDUFA7 NDUFA8 NDUFAF8 NDUFB10 NDUFB11 NDUFB2 NDUFB3 NDUFB4 NDUFB9 NDUFC1 NDUFC2 NDUFS5 NEBL NEDD8 NFAM1 NFE2L3 NIP7 NIPAL1 NIPSNAP3A NMB NME1 NMNAT2 NOB1 NOP10 NPC2 NQO1 NRK NSA2 NT5E NUCB2 NUDT15 OR2A1 OR2A42 ORM1 OST4 OSTC OTULINL PARK7 PCLAF PCNA PCSK1N PCSK2 PCYOX1 PDCL3 PDE4D PDIA3 PDIA4 PDIA6 PDIK1L PDLIM1 PDZD11 PEF1 PET100 PFDN5 PHEX PHF6 PIGK PIGT PKIG PLCD4 PLEKHB2 PLGRKT PNMA8A PNPLA8 POLR2I POLR2J POLR2K POLR3GL POLR3K POMP POU2AF3 POU5F2 PPA1 PPCS PPIB PPIC PPIL1 PPP1R15A PPP1R3B PRADC1 PRDX1 PRDX3 PRELID3B PRKACB PRKCB PROM1 PRPH2 PRRG4 PRSS16 PRSS48 PSENEN PSMA4 PSMA7 PSMC4 PSPH PTGR1 PTRHD1 PTTG1 PXYLP1 RAB13 RAB5IF RAMAC RAN RBBP9 RBP4 RDH11 REEP6 RELN RGS10 RGS5 RIDA RILPL2 RNASE1 RNF128 RPF1 RPL10A RPL11 RPL12 RPL13A RPL14 RPL18A RPL21 RPL23A RPL26 RPL26L1 RPL27 RPL27A RPL30 RPL31 RPL32 RPL34 RPL35 RPL35A RPL36 RPL36AL RPL37 RPL37A RPL38 RPL39 RPL41 RPL6 RPL9 RPLP1 RPLP2 RPN1 RPN2 RPS11 RPS12 RPS13 RPS15A RPS16 RPS18 RPS19 RPS20 RPS21 RPS23 RPS24 RPS25 RPS26 RPS27 RPS27A RPS27L RPS29 RPS3A RPS5 RPS6 RPS7 RPS8 RRAD RSPH6A RSU1 RUNX1T1 S100A11 S100A13 SAP18 SAT1 SBDS SCP2 SDF2L1 SDHAF3 SDHC SDSL SEC11A SEC23B SEC61B SEC61G SELENOK SELENOT SEMA6A SERF2 SF3B5 SF3B6 SH3BGR SH3BGRL SHOC1 SIAE SKA2 SLA SLC1A2 SLC25A27 SLC25A5 SLC30A2 SLC31A1 SLC39A10 SLC40A1 SLC46A3 SLC7A11 SLFN12 SLIRP SMIM20 SMIM30 SNRNP25 SNRPD1 SNRPD2 SNRPE SNRPG SNURF SNW1 SOCS3 SOD1 SPATA31G1 SPCS2 SRL SRP14 SRP9 SRPRB SSR3 SSR4 SSU72 ST6GALNAC3 STMN1 STOX1 STX12 SUMO2 SUSD5 SVBP SWI5 SYCP2 TAF12 TAF13 TAFA3 TALDO1 TAS2R13 TAS2R3 TBCA TBX2 TCEAL1 TCEAL8 TCTN3 TEX2 THAP1 TIMM10 TIMM8B TLCD4 TM9SF2 TMA7 TMCO1 TMED2 TMED5 TMEM123 TMEM141 TMEM14B TMEM14C TMEM167A TMEM167B TMEM230 TMEM256 TMEM258 TMEM38B TMEM45A TMEM50A TMEM50B TMX1 TNFAIP8 TNXB TOMM7 TOP2A TOR1A TRAM1 TRIAP1 TSPAN3 TSPAN6 TVP23C TWF1 TXN TXNDC12 TXNDC17 UBA52 UBL3 UBL5 UFC1 UGP2 UGT8 UNC13C UQCC5 UQCR10 UQCR11 UQCRB UQCRH UQCRQ UXS1 UXT VBP1 VDAC3 VKORC1 VTN WFDC2 YBX3 ZBED11 ZBED2 ZBTB16 ZBTB2 ZBTB6 ZCRB1 ZHX1 ZMAT2 ZNF22 ZNF32

Column: ncomms15533-s9.xlsx-PTC-Benign_differantial_genes-Supplementary_Data_9_List_of_PTC-Benign_differential_genes
Caption: Supplementary Data 9List of PTC-Benign differential genes. Genes differently expressed (fold change >1.5, FDR
Genes (1835): AAGAB AAMDC ABCA13 ABCC3 ABLIM2 ABR ABTB2 ABTB3 ACADS ACBD5 ACBD7 ACKR1 ACKR3 ACOT7 ACSF2 ACSL5 ACSM5 ACTN1 ADAM12 ADAM19 ADAM23 ADAM28 ADAM8 ADAMTS1 ADAMTS10 ADAMTS14 ADAMTS17 ADAMTS2 ADAMTS6 ADAMTSL1 ADAMTSL4 ADARB1 ADCY3 ADCY7 ADCY8 ADGRA2 ADGRA3 ADGRB3 ADGRD1 ADH5 ADIG ADIPOR2 ADM2 ADORA1 ADRA2A ADTRP AEBP1 AFF2 AHCYL2 AHNAK AHNAK2 AHR AIF1 AIF1L AJAP1 AK7 AKAP3 AKNA ALB ALDH1A1 ALDH1A3 ALDH1B1 ALDH3B1 ALDOB ALG5 ALKBH7 ALOX15B ALOX5 ALOX5AP AMIGO2 AMOT ANAPC13 ANAPC15 ANAPC16 ANGPTL1 ANK3 ANKEF1 ANKH ANKRD22 ANKRD44 ANKRD46 ANKRD54 ANKRD7 ANKS1B ANO5 ANPEP ANTXR2 ANXA1 APBB1IP APCDD1 APMAP APOA1 APOBR APOL4 APOO AQP1 AQP3 AQP4 AQP5 ARFGAP3 ARHGAP23 ARHGAP24 ARHGAP30 ARHGAP36 ARHGAP40 ARHGAP45 ARHGAP5 ARHGAP9 ARHGEF26 ARHGEF38 ARHGEF4 ARID5A ARL3 ARL4C ARRDC2 ARSJ ARSK ASAH1 ASF1B ASPN ASPNAT ASXL3 ATP2A3 ATP2C2 ATP5F1C ATP5F1E ATP5ME ATP5MG ATP5MJ ATP5PD ATP5PF ATP6AP2 ATP6V0E2 ATP6V1D ATP6V1G2 ATRAID ATRNL1 ATXN10 AUTS2 AVPR1A AXL B3GALNT1 B3GNT3 B3GNT7 B4GALNT2 B4GALT5 B4GALT6 B9D1 BACH2 BAG2 BAG3 BAIAP3 BATF3 BBOF1 BBOX1 BBS12 BCAP29 BCAP31 BCL2 BCL2A1 BCL3 BCL9L BEND6 BEX1 BEX3 BEX5 BFSP1 BGN BHLHE40 BICC1 BID BIN2 BIRC3 BIRC7 BMAL2 BMP2 BMP8A BMP8B BNC1 BNIPL BOLA3 BORCS7 BRCA2 BRINP1 BRIP1 BTD BTG1 BTK C12orf57 C15orf61 C16orf54 C16orf89 C1R C1orf162 C1orf21 C1orf210 C1orf226 C22orf39 C2CD4A C2CD4B C3 C3orf52 C3orf80 C4A C4B C5AR2 C8orf48 CA12 CA4 CABCOCO1 CABLES1 CACNA1C CACNB1 CACNB4 CACNG4 CADM3 CALHM2 CALR CAMK2N1 CAMK4 CAMP CANX CAPS2 CAPSL CARD11 CATSPERE CAVIN2 CBLN4 CBR3 CCDC110 CCDC121 CCDC126 CCDC146 CCDC170 CCDC178 CCDC51 CCDC85A CCDC88B CCDC88C CCL13 CCL17 CCL18 CCL20 CCL22 CCL28 CCN4 CCN5 CCNA1 CCNB1IP1 CCR1 CCR2 CCR4 CCR5 CCR7 CCT6B CD109 CD164L2 CD1A CD1C CD1E CD2 CD207 CD22 CD274 CD300LF CD36 CD37 CD3D CD4 CD52 CD53 CD55 CD69 CD74 CD79A CD83 CD84 CD86 CDADC1 CDC14B CDC25B CDC26 CDC42EP3 CDC42EP5 CDCA7L CDH11 CDH16 CDH3 CDH4 CDH6 CDK2AP2 CDKL4 CDKN1A CDKN2B CDON CDR2 CEMIP2 CENPK CEP70 CERK CETN2 CFAP221 CFAP43 CFAP46 CFAP47 CFAP53 CFAP68 CFL2 CGNL1 CH25H CHCHD10 CHGB CHI3L1 CHI3L2 CHIT1 CHP1 CHST11 CIART CIB4 CIITA CIMIP2C CISD2 CITED1 CKB CLCNKB CLDN1 CLDN10 CLDN11 CLDN2 CLDN5 CLDN8 CLDN9 CLEC10A CLEC2B CLEC2D CLEC4A CLEC4F CLEC5A CLEC7A CLIC5 CLIP3 CLN5 CLTRN CLUL1 CMTM3 CNKSR2 CNST CNTN5 CNTNAP1 COA3 COL10A1 COL11A1 COL12A1 COL13A1 COL17A1 COL19A1 COL1A1 COL1A2 COL25A1 COL3A1 COL5A1 COL5A2 COL6A2 COL6A3 COL7A1 COL8A2 COL9A3 COLEC10 COLEC11 COLEC12 COMMD6 COMMD8 COMP COPS9 COPZ2 CORO1A CORO1C COTL1 COX16 COX5B COX6A1 COX6C COX7A2 COX7B COX8A CPA3 CPAP CPEB1 CPNE3 CPQ CRABP1 CRABP2 CREB5 CRELD2 CRHBP CRISPLD2 CRLF2 CROT CRYBG3 CSF1 CSF2RA CSF2RB CSGALNACT1 CSK CSRP2 CST1 CST6 CSTA CTH CTHRC1 CTLA4 CTSC CTSH CTSK CTSS CXCL14 CXCL16 CXCL17 CXCL2 CXCL8 CXCR4 CYB561 CYB5D1 CYB5D2 CYBRD1 CYP1A2 CYP1B1 CYP24A1 CYP26A1 CYP27A1 CYP2S1 CYP39A1 CYP4B1 CYP7B1 CYS1 CYSLTR2 CYTIP DAD1 DAPP1 DCAF17 DCHS2 DCLK1 DCPH1 DCSTAMP DCXR DDB2 DDOST DDT DDX25 DDX60L DEPTOR DERL2 DGCR6L DGKA DGKH DGKI DHRS3 DHRS7 DHRS9 DHTKD1 DHX29 DIAPH2 DIO1 DLG4 DMP1 DMRT3 DNAAF1 DNAAF11 DNAH6 DNAH7 DNAI4 DNAI7 DNAJC28 DNAJC3 DNAL4 DNALI1 DNM1 DNMT1 DOCK10 DOCK2 DOK2 DOP1B DPCD DPM3 DPP6 DPY19L2 DPYSL3 DRAM1 DSC2 DSC3 DST DSTN DTD2 DTL DTX4 DUOXA2 DUSP19 DUSP2 DUSP4 DUSP5 DUSP6 DYNC1I1 DYNLRB2 DYRK3 DYRK4 DZIP1 DZIP3 E2F1 EBAG9 EBF4 EBPL ECM1 EDARADD EDEM1 EDF1 EDNRA EEIG2 EFCAB6 EFEMP1 EFHC2 EGF EGLN3 EHBP1L1 EHHADH EIF2B2 EIF3L EIF3M ELAPOR1 ELF3 ELF4 ELMO1 ELOVL1 EMILIN1 EMILIN2 EMILIN3 EMP1 EMP2 ENDOD1 ENPP2 ENPP3 ENTREP1 EPB41L4B EPB41L5 EPCAM EPHA10 EPHB3 EPHX4 EPPK1 EPS8 ERBB3 ERCC8 ERO1B ESAM ESD ESRRG ETNPPL EVA1A EVI2A EVI2B EVL F8 FAAH FABP4 FAM111B FAM13A FAM167A FAM20A FAM20C FAM229B FAM234B FAM43A FANCA FAP FAT2 FAXC FAXDC2 FBLN1 FBLN2 FBLN7 FBN3 FBXL3 FBXL5 FBXO16 FBXO36 FBXO41 FCER1A FCER1G FCGBP FCGR2A FCGR2B FCGR3A FCHSD1 FCMR FDX1 FER1L6 FERMT3 FGA FGF7 FGFR1 FGFR2 FGR FHL1 FHOD3 FKBP2 FLNA FMNL1 FMOD FNDC4 FOLR1 FOSL2 FOXA2 FOXE1 FOXN3 FOXQ1 FPR1 FRAS1 FREM2 FRMD5 FRMD6 FRMPD3 FSTL3 FTCDNL1 FXYD5 FYB1 FYN G0S2 GAB2 GABRB2 GABRB3 GABRG3 GAL3ST3 GALE GALNT10 GALNT14 GALNT17 GALNT18 GALNT5 GALNT7 GALNT9 GALNTL6 GAPT GAS7 GATM GBGT1 GBP2 GCAT GCDH GCH1 GCNT3 GCNT4 GCSH GDF15 GDPD1 GEM GFPT2 GGCT GGT6 GJA1 GJB1 GJB3 GJB6 GLB1L2 GLDC GLIPR1L2 GLIPR2 GLRB GLT8D1 GNA14 GNAI1 GNAO1 GNMT GOLGA7B GOLGA8M GOLGA8O GOLGA8Q GOLGA8R GOLT1A GPD1L GPER1 GPM6A GPR153 GPR155 GPR171 GPR183 GPR65 GPR68 GPSM3 GPX7 GRAMD1A GRAMD1B GRAMD2A GRB7 GREM1 GRHL3 GRIK2 GRIK4 GRIN2C GRK5 GSN GSTM1 GSTM3 H1-0 H1-2 H2AC25 H2BC26 H4C2 H4C3 H4C4 H4C8 H4C9 HAP1 HAPLN3 HAS2 HAVCR2 HCAR1 HCK HCLS1 HCN4 HEBP1 HELLS HES1 HES2 HFM1 HGD HINT2 HK1 HK2 HKDC1 HLA-DMA HLA-DOA HLA-DOB HLA-DPA1 HLA-DPB1 HLA-DQA1 HLA-DQA2 HLA-DQB1 HLA-DQB2 HLA-DRA HLA-DRB1 HLA-DRB5 HLA-G HMCN1 HMGA1 HMGA2 HMGB3 HMGCR HOXB3 HPCAL4 HPGDS HPN HRH1 HSBP1 HSD17B10 HSD17B6 HSD17B8 HSDL1 HSDL2 HSP90B1 HSPA5 HTR1E HYKK HYOU1 ICAM1 ICAM5 ICOS ICOSLG ID1 ID3 ID4 IER5 IER5L IFFO1 IFI16 IFNE IFT140 IFT22 IFT25 IFT70A IFT88 IFTAP IGF2 IGFBP5 IGFBP6 IGFBPL1 IGFL2 IGSF3 IGSF6 IKZF1 IKZF3 IL11RA IL16 IL17RD IL1RAP IL1RAPL1 IL1RN IL21R IL2RG IL33R IL4I1 IL4R IL7 IMPA2 IMPACT IMPDH1 INF2 INHBA INPP4A INPP5D INTS10 IP6K3 IPCEF1 IQCH IQGAP2 IRAK2 IRF4 IRF5 IRF8 IRS1 ISCA1 ITGA11 ITGA2 ITGA3 ITGA4 ITGAM ITGAX ITGB2 ITGB4 ITGB8 ITK ITPR1 IVD IYD JAK3 JAML KATNAL2 KBTBD7 KBTBD8 KCNAB1 KCNAB2 KCNIP4 KCNJ13 KCNJ2 KCNJ5 KCNJ6 KCNK15 KCNK16 KCNK2 KCNK3 KCNMA1 KCNN4 KCNQ3 KCNS3 KCTD12 KCTD15 KCTD17 KCTD2 KHDRBS2 KIAA0408 KIAA1549L KIAA1755 KIF12 KIF5A KIF6 KIF9 KLF12 KLF16 KLF4 KLF6 KLF8 KLHDC8A KLHDC9 KLHL41 KLHL6 KLHL8 KLK10 KLK11 KLK7 KLRG2 KLRK1 KNSTRN KNTC1 KPNA5 KRT15 KRT19 KRT80 KYNU L3MBTL4 LAD1 LAIR1 LAMB3 LAMP5 LAPTM5 LAT2 LAYN LCA5L LCK LCN2 LCP1 LCP2 LDHD LDLR LDLRAD3 LEF1 LEMD1 LEPR LFNG LGALS3 LGI3 LIF LIFR LIMD2 LIMK2 LIPH LIPI LIX1 LMAN2L LMCD1 LMNA LMNTD2 LMOD1 LMTK3 LNP1 LONRF2 LOX LOXL1 LPAR5 LPCAT2 LPCAT4 LRATD1 LRP1 LRP1B LRP2 LRP4 LRRC1 LRRC15 LRRC2 LRRC52 LRRC75A LRRCC1 LRRIQ1 LRRIQ3 LRRK1 LRRK2 LRRN1 LRRN3 LSAMP LSM3 LSP1 LST1 LTB LURAP1L LY6E LY86 LY96 LYN LYNX1 LYRM7 LZTS1 MACC1 MAFF MAG MAGT1 MALSU1 MAMLD1 MAN1A1 MANF MAP1LC3A MAP2 MAP2K6 MAP3K6 MAP4K1 MAP7D1 MAP7D3 MAPDA MAPK10 MAPK4 MARCO MARVELD1 MARVELD2 MATN2 MATN3 MCOLN2 MCOLN3 MCTP1 MCUB MDH1B MDK MED12L MEDAG MFAP3L MFGE8 MFSD2A MGAT3 MGAT4B MICAL2 MICALL2 MICB MIDN MILR1 MINDY1 MIOX MISO1 MISP MLEC MLLT3 MMP11 MMP13 MMP14 MMP2 MMP7 MMP9 MN1 MNDA MOB3B MON1A MORN2 MOXD1 MPC1 MPPE1 MPPED2 MRC2 MRO MROH6 MRPL21 MRPL40 MRPL54 MRPL57 MRPS10 MRPS14 MRPS26 MRPS33 MRPS7 MS4A2 MS4A6A MSR1 MSRB2 MSS51 MST1R MT1E MT1F MT1G MT1H MT1M MT1X MT2A MTCL3 MTERF4 MTHFD2 MTMR11 MTURN MUC1 MUC21 MX2 MXRA7 MXRA8 MYB MYBL1 MYC MYCL MYO1F MYO1G MZT2B NAA38 NAB2 NABP1 NALF1 NAMPT NAP1L2 NAP1L5 NAV1 NAV3 NCAM1 NCF2 NCKAP1L NDUFA1 NDUFA12 NDUFA2 NDUFA3 NDUFA5 NDUFA6 NDUFB1 NDUFB11 NDUFB2 NDUFB3 NDUFB5 NDUFB6 NDUFB7 NDUFC1 NDUFC2 NEBL NECAB1 NECTIN4 NEK11 NELL2 NETO2 NFATC2 NFE2L3 NFKB2 NFKBIE NFKBIZ NGEF NGFR NHSL2 NIBAN1 NINJ2 NIPAL2 NIPSNAP2 NIPSNAP3A NKD2 NLGN2 NLRC5 NLRP1 NMB NMNAT2 NMU NNMT NOD1 NOD2 NOPCHAP1 NOS1AP NOX4 NPC1 NPDC1 NPIPB3 NPM2 NPR3 NPTX2 NPTXR NQO1 NR1D1 NR2F1 NR4A2 NRCAM NRIP1 NRP2 NT5C3B NT5DC1 NUAK2 NUCB2 NUDT16 NUDT8 NUP93 NUPR2 NWD1 OCA2 ODAM OGDHL OLAH OLFML2B OLR1 OMD OR2W3 OR5A2 OR5AN1 OSCP1 OSMR OSTC OTOS P2RX7 P2RY10 P2RY12 P2RY13 P2RY6 PADI2 PAG1 PAIP2B PALM PALS1 PAPLN PAPPA PARD6G PARK7 PARP15 PARVG PBX4 PCCA PCDH11Y PCDH20 PCDHAC2 PCED1B PCLO PCNX2 PCOLCE PCYOX1 PDCD1LG2 PDE10A PDE3B PDE4C PDE4D PDE4DIP PDE5A PDE7B PDE8B PDGFA PDIA3 PDIA4 PDIA5 PDIA6 PDIK1L PDLIM4 PDZK1IP1 PDZRN3 PDZRN4 PEBP1 PEF1 PEG3 PELI1 PEX11A PFDN5 PFKFB1 PFKFB3 PGF PGR PHACTR2 PHF19 PHKB PHLDA2 PHLDB2 PHYHD1 PHYHIP PI4K2B PIERCE1 PIERCE2 PIGK PIH1D2 PIK3CG PIK3R5 PIM1 PIM2 PIR PKHD1L1 PKNOX2 PKP2 PLA2G2A PLA2G7 PLA2R1 PLAAT1 PLAG1 PLAU PLAUR PLCB2 PLCD3 PLCD4 PLCH1 PLCL1 PLD4 PLEC PLEK PLEKHA4 PLEKHA6 PLEKHB1 PLEKHD1 PLEKHF1 PLEKHG1 PLEKHG2 PLEKHG4 PLEKHG4B PLEKHJ1 PLEKHN1 PLIN2 PLK2 PLK3 PLLP PLP2 PLXDC1 PLXNA3 PLXNC1 PMAIP1 PNP PNPLA4 PNPO POLI POU2AF1 PPA1 PPARG PPARGC1A PPEF1 PPIB PPIL1 PPIL6 PPM1L PPP1R18 PRADC1 PRDM1 PRDM8 PRDX1 PRDX3 PRDX5 PRKACB PRKCE PRKCQ PRKG1 PRMT9 PROS1 PROX1 PRPH2 PRPS1 PRR15 PRR15L PRRG2 PRRX1 PRRX2 PRSS12 PRSS16 PRSS23 PRTG PRUNE1 PSD3 PSMB9 PSPH PTGIS PTGS2 PTK2B PTP4A3 PTPDC1 PTPN21 PTPN22 PTPN4 PTPN7 PTPRC PTPRCAP PTPRD PTPRE PTPRO PTPRQ PTRHD1 PTTG1 PXDN PXK PXMP2 PXMP4 PYCARD QPCT RAB20 RAB23 RAB27A RAB27B RAB30 RABAC1 RABL3 RAC2 RAG1 RAG2 RAMP1 RANBP17 RANBP3L RARA RARB RARG RARRES1 RARRES2 RASAL3 RASD2 RASGEF1A RASGEF1B RASGRP1 RASSF2 RASSF5 RASSF6 RBBP8NL RBBP9 RBP7 RCAN1 RCN3 RDH11 RDH5 RDX REEP6 RELB RELT RENBP RETSAT RGS1 RGS11 RGS16 RGS19 RGS2 RHOH RHOV RIBC1 RIDA RILPL1 RILPL2 RIMS2 RIN1 RIOX2 RIPOR2 RMDN1 RMI2 RNF125 RNF144A RNF144B RNF150 RNF175 RNF180 RNF183 RNF19B ROR1 RORB RPS19BP1 RPS6KA6 RSPH6A RTKN2 RTL4 RTN3 RTN4RL2 RUBCN RUNX1 RUNX2 RUNX3 RWDD2B RWDD4 RXRG RYR1 S100A10 S100A2 S100A4 S100A5 S100A6 S100B SAMD15 SAMD4A SAMSN1 SASH3 SCD SCGB2A1 SCN1B SCN3B SCN4B SCPEP1 SCRN3 SCUBE1 SCUBE3 SDC2 SDC3 SDC4 SDF2L1 SDHAF3 SDHD SDK1 SDSL SEC11C SEC61G SEC62 SEL1L3 SELENBP1 SELENOK SELENOM SELENOV SELL SELPLG SEMA3C SEMA3D SEMA4C SEMA7A SENP8 SERPINA1 SERPINE2 SERPINF1 SERPING1 SERTAD2 SERTM1 SFN SFRP2 SFRP4 SFTPB SFXN3 SGK1 SH3BGR SH3BGRL3 SH3BP2 SH3PXD2A SH3PXD2B SH3RF1 SH3RF2 SHANK2 SHROOM4 SIAE SIGLEC10 SIGLEC6 SIK1 SIRT4 SKA2 SKAP2 SLAMF1 SLAMF8 SLC15A2 SLC16A12 SLC16A2 SLC16A3 SLC16A5 SLC19A1 SLC1A1 SLC1A2 SLC1A5 SLC20A1 SLC22A31 SLC25A15 SLC25A20 SLC25A33 SLC27A6 SLC28A3 SLC29A4 SLC2A13 SLC33A1 SLC35B1 SLC35G1 SLC36A1 SLC39A14 SLC43A3 SLC47A1 SLC4A4 SLC5A7 SLC5A8 SLC6A17 SLC6A20 SLC6A6 SLC7A11 SLC7A5 SLC9B2 SLCO3A1 SLCO4A1 SLFN12L SLFN13 SLFN5 SLIT2 SLITRK4 SLITRK6 SLPI SMAD9 SMCO3 SMIM10 SMIM11 SMIM19 SMIM20 SMOC1 SMOC2 SMYD3 SNAP25 SNRNP25 SNTA1 SNX10 SNX20 SNX22 SNX4 SOCS3 SOD3 SORBS2 SORCS2 SOX11 SOX8 SP140 SPA17 SPAG16 SPAG5 SPATA17 SPATA18 SPATA24 SPATA4 SPATA7 SPCS1 SPEF1 SPHK1 SPI1 SPINT2 SPN SPOCK1 SPOCK2 SPP1 SPR SPRY1 SPTBN2 SPX SRCIN1 SRGAP2 SRPRB SRPX2 SSC4D SSC5D ST6GALNAC2 ST6GALNAC3 ST6GALNAC5 ST8SIA4 STAC STAMBPL1 STARD9 STAT4 STC1 STEAP1 STING1 STK10 STK26 STK33 STMN3 STOX1 STRA6 STXBP5L SUCLG1 SULF2 SULT1A1 SULT1A2 SUSD4 SUSD5 SWI5 SYNDIG1L SYNE1 SYNGR1 SYNM SYNPO SYT1 SYT11 SYT12 SYTL5 TACSTD2 TAGAP TAGLN2 TAMALIN TANC2 TAP1 TBC1D9 TBCE TBCEL TBX18 TBXAS1 TCEAL9 TCF7 TCF7L1 TCFL5 TCIM TCIRG1 TCTA TCTN3 TDRD6 TDRD9 TEAD4 TEKT4 TENM1 TENM2 TET1 TEX2 TFB2M TFCP2L1 TFEC TG TGFB3 TGFBI TGFBR1 TGM2 THAP9 THBS1 THBS2 THEMIS THEMIS2 THNSL1 THSD4 TIAM1 TIFA TIMM17B TIMP1 TIMP2 TIPARP TK1 TLE1 TLE6 TLR2 TLR3 TLR6 TM2D2 TM4SF1 TM4SF4 TM7SF2 TMA7 TMC6 TMC8 TMCO1 TMEM100 TMEM123 TMEM125 TMEM131L TMEM132B TMEM14B TMEM154 TMEM163 TMEM164 TMEM167B TMEM171 TMEM176B TMEM178B TMEM184A TMEM184C TMEM200A TMEM205 TMEM220 TMEM230 TMEM232 TMEM255A TMEM273 TMEM38B TMEM50B TMEM63A TMEM79 TMEM9 TMEM92 TMPRSS11E TMPRSS2 TMPRSS4 TMPRSS6 TMSB10 TMT1A TMT1B TMTC1 TMX2 TNC TNFAIP2 TNFAIP3 TNFAIP6 TNFRSF10A TNFRSF11B TNFRSF12A TNFRSF9 TNFSF11 TNFSF13B TNFSF18 TNFSF4 TNIK TNNC1 TNS4 TOM1L1 TOP6BL TPP1 TPSAB1 TPST2 TRAF1 TRAF3IP3 TRAF5 TRAM1L1 TRAPPC6A TREM1 TREM2 TRIM2 TRIM58 TRMT10A TRPC5 TRPM3 TRPV2 TRPV6 TSHZ2 TSPAN1 TSPAN11 TSPAN12 TSPAN33 TSPAN5 TTC23L TTLL1 TUBA1A TUBA4A TUBB3 TWIST1 TXN2 TXNL1 TYMP TYROBP UBL5 UGCG UGT8 ULBP2 UNC13C UNC13D UNC5B UNC5CL UPP1 UQCR10 UQCR11 UQCRQ USP44 UTS2R VASN VAV1 VCAN VCF2 VDAC3 VDR VIPR1 VLDLR VSIG2 VTCN1 WASF3 WDFY4 WDR72 WFDC2 WFS1 WIPF1 WNT10A WSCD2 XG XKR9 XTBD1 YBX3 YIPF1 ZBED11 ZBED2 ZBTB2 ZC2HC1C ZC3H12A ZC3H12D ZC3H7B ZC3HAV1L ZCCHC12 ZFP36L1 ZFP36L2 ZFP69B ZFYVE9 ZHX1 ZMYND12 ZNF124 ZNF157 ZNF214 ZNF217 ZNF22 ZNF280B ZNF32 ZNF396 ZNF423 ZNF469 ZNF521 ZNF536 ZNF569 ZNF658 ZNF730 ZNF737 ZNF763 ZNF99 ZNG1E ZYG11A ZYX

Column: ncomms15533-s7.xlsx-PTC_effective_genes-Supplementary_Data7_List_of_PTC_effective_genes
Caption: Supplementary Data 7List of PTC effective genes. Genes differently expressed (fold change >1.5, FDR
Genes (387): ACBD7 ACP5 ADAMTS2 AFF2 AGR2 AHNAK2 AHR ALDH1A3 ALOX5 ALOX5AP AMIGO2 APOL4 AQP4 ARHGAP36 ARHGEF38 ARL4C ARSJ ASPN AVPR1A BACH2 BCAT1 BCL2A1 BGN BHLHE40 BIRC3 BIRC7 BMAL2 BRCA2 BTK C1orf226 C2CD4A C3 CARD11 CAVIN2 CCL13 CCL17 CCL18 CCL22 CCN4 CCR1 CCR2 CCR5 CCR7 CD109 CD1A CD1C CD1E CD207 CD37 CD4 CD52 CD53 CD55 CD74 CD80 CD83 CD84 CD86 CDC42EP3 CDH11 CDH3 CDH6 CDKN1A CDKN2B CFB CFI CH25H CHGB CHI3L1 CHIT1 CHST11 CIITA CILP CISH CKS2 CLDN1 CLDN10 CLDN16 CLDN5 CLEC5A CLEC7A COL10A1 COL11A1 COL12A1 COL1A1 COL1A2 COL3A1 COL5A1 COL5A2 COL6A3 COL9A3 COMP COXFA4L3 CPA3 CRLF2 CSF2RA CSF2RB CST6 CSTA CTHRC1 CTLA4 CTSC CTSK CTSS CXCL10 CXCL14 CXCL16 CXCL9 CXCR4 CYBB CYP2S1 DDB2 DEPDC1B DIO1 DNAH7 DOK2 DPP4 DPYSL3 DRAM1 DSC3 DUSP4 DUSP5 EDIL3 ELAPOR1 ELF3 ELF4 EMILIN2 EMP3 EPHX4 ESRRG F2R F2RL2 FAM111B FAM20A FAP FAS FCER1A FCER1G FCGR3A FER1L6 FN1 FNDC4 FPR3 FRMD5 FXYD5 GABRB2 GABRG3 GALNT5 GASK1B GBP5 GFPT2 GJB2 GLDC GPNMB GPR68 GSTM3 H1-3 H1-5 H2AC11 H2AC12 H2AC13 H2AC14 H2AC16 H2BC17 H2BC9 H3C11 H3C2 H3C3 H3C7 H3C8 H4C9 HAPLN3 HAVCR2 HLA-B HLA-C HLA-DMA HLA-DOA HLA-DPA1 HLA-DPB1 HLA-DQA1 HLA-DQB1 HLA-DQB2 HLA-DRB1 HLA-DRB5 HLA-G HMOX1 HRH1 HRK ICAM1 IER5 IFI16 IFIT3 IFIT5 IFTAP IGFL2 IGSF1 IGSF3 IL18 IL1RAP IL21R INHBA INPP5D IRF8 ISG15 ITGA11 ITGA2 ITGAX ITGB2 ITGBL1 JAK3 JAML KCNAB1 KCNJ2 KCNN4 KCNQ3 KCTD12 KIF12 KIT KPNA2 KRT19 KRT80 LAMB3 LAMP3 LAMP5 LAPTM5 LCN2 LCP1 LDLR LGALS3 LIMD2 LIX1 LMNB1 LOXL1 LPL LRRC15 LRRK1 LST1 LTB LUM LURAP1L LYZ LZTS1 MATN3 MCOLN2 MCUB MDK MET MGAT3 MIOX MMP11 MMP13 MMP16 MMP7 MMP9 MNDA MROH2A MUC1 MXRA5 MYO1G NABP1 NALF1 NCF2 NCKAP1L NFE2L3 NKD2 NLGN4Y NNMT NOX4 OSMR PAPPA PCDHA10 PCDHAC2 PCOLCE PCSK2 PDE4C PDZK1IP1 PDZRN3 PGR PHEX PIK3R5 PLA2G2A PLAU PLAUR PLK2 PMAIP1 PNP POSTN PROS1 PRSS23 PSMB9 PTAFR PTCHD4 PTGFRN PTPN22 PTPRC RAB27B RAB31 RAC2 RAG2 RNF19B RPL28 RPS6KA6 RUNX1 S100A10 S100A11 S100A2 S100A6 S100B SAMSN1 SCD SCEL SDK1 SELPLG SEMA3C SERPINA1 SERPINE2 SFN SFRP2 SFRP4 SFTPB SHC3 SLC1A5 SLC20A1 SLC27A6 SLC4A5 SLC6A14 SLC6A20 SLFN5 SLPI SNX10 SNX20 SORBS2 SPATA18 SPI1 SPN SPOCK2 SPP1 SRPX2 ST6GALNAC5 ST8SIA4 STAC STMN2 SULF1 SYT1 SYTL5 TAP1 TCIM TFF3 TGFB2 TGFB3 TGFBI TGM2 THBS1 THBS2 TK1 TM4SF1 TM4SF4 TMEM100 TMEM154 TMEM163 TMEM200A TMEM51 TMPRSS11E TMPRSS4 TMSB10 TMSB4X TNC TNFAIP6 TNFRSF10C TNFRSF11B TNFSF18 TOP2A TPSAB1 TREM1 TRIM22 TUBB3 TYROBP ULBP2 UPP1 VCAM1 VCAN VDR VTCN1 WDFY4 ZFP36L1 ZMAT3 ZNF469
